Paper: PMC10634790
Source: Rummagene, which extracts columns of genes from supplementary tables. Genes are given as human symbols even where the study used another organism, and not in the table's order.

Column: media-11.xlsx-SAM_and_TNM_survival_signatures-SAM_and_TNM_survival_signature_human_homologs
Caption: implemented in Seurat’s FindAllMarkers function with FDR corrections, and the markers are reported in **Supplementary Table 11**  Supplementary Table 11. Tab 1: Differentially expressed marker genes between human SAM (Cluster 28) and other myeloid cells. Related to Extended Data Figure 10a. Tab 2: SAM/Mac-1 and TNM/Mac-2 gene expression signatures used for survival analysis. Related to Extended Data Figure 10b. Tab 3: The multivariate Cox proportional hazard regression models of OS, DSS and RFS in METABRIC cohort. Related to Figure 7
Genes (109): ADGRE5 AHNAK AIF1 ALDH2 ALDOA ALOX5AP ANXA1 ANXA2 APOE BASP1 BCL11A BSG BTG2 C1QA C1QB C1QC C3 C3AR1 CBFA2T3 CCDC88A CCL2 CCND3 CCR2 CD44 CD63 CD72 CD74 CD81 CEBPB COXFA4L3 CRIP1 CTSB CTSC CTSD CTSS CTSZ CXCL16 CYTIP EMB F13A1 FCGR1A FGR FN1 FOS FTH1 FTL GAPDH GDA GPX1 GSR H3-3A H3-3B HLA-DQA1 HLA-DQB1 HLA-DRB5 HP HPGD IDH1 IER2 IFITM2 IFITM3 IL6R IQGAP2 ITGA4 ITGB7 JUNB JUND KDM7A KLF13 KLF2 KLF4 KLF9 LDHA LGALS3 LGMN LSP1 LTB4R LYZ MCEMP1 MGST1 MIF MS4A7 NAPSA NFAM1 NFKBIA NR4A1 OSM PDLIM1 PGK1 PIM1 PKM PLAC8 PTPRC RARA RGS1 RNASE6 S100A10 S100A4 S100A6 SAMHD1 SBNO2 SH3BP5 SLPI SMPDL3A SOCS3 TPI1 TRIB1 ZFP36 ZMYND15
